Paper: PMC11864190
Gene lists read by software from the paper's tables and supplementary files (Rummagene). Names were converted to human gene symbols, whatever the organism studied; row order is not kept.

Column: sciadv.adq2881_sm.pdf-0-Gene_name
Genes (17): CXCR4, HDAC2, GAPDH, EREG, FST, MT-CO2, ADAMTS1, COL13A1, CCN2, B4GALT6, HDAC3, ANGPTL4, FGF5, HDAC1, HDAC8, FYN, HBEGF

Column: sciadv.adq2881_sm.pdf-1-IMPG1
Genes (19): RGCC, CD44, NANOG, SPP1, SERPINE1, PELI1, FSCN1, LTBP1, PIEZO2, LAMA4, PLOD2, SERPINB2, PROM1, SOX2, PTHLH, POU5F1, SERPINI1, ITGB3, ITGAV
